Gene lists read by software from the paper's tables and supplementary files (Rummagene). Names were converted to human gene symbols, whatever the organism studied; row order is not kept.

Genes (51): ACD, ARL13B, ATR, BRCA1, CACYBP, CCNB1, CDC45, CDCA8, CENPA, CENPN, CHAF1A, CKAP2L, CTDSPL2, DCP2, DHFR, ECT2, EXO1, FANCA, FANCI, FZR1, GTSE1, H2AC8, H3C3, HMGB2, ING1, KIF22, KMT5A, LIN54, MCM2, MCM8, MKI67, MXD3, NCAPD3, NEIL3, NUP107, ORC1, PHF19, POLA1, POU2F1, PSRC1, RAD51, REEP4, RTKN2, SKA1, SNRPA, SPRTN, TDP1, TOP1, TTK, USP1, ZNF367
Column: 12920_2019_526_MOESM1_ESM.xlsx-Table_S1-Additional_file_1_Table_S1_List_of_genes_analyzed_for_pathogenic_single_nucleotide_variants
Caption: and splice site substitutions in 302 genes known to be involved in genomic stability [2**1**]  Table S1. List of genes analyzed for pathogenic SNVs. Table S2. Genes and transcripts affected by the chromosomal rearrangements. Table S3. Summary of de novo rearrangements in previously reported cases and the present case. Table S4. Representative results of SNV-genotyping of the duplicated regions on chromosomes 6 and 13. Table S5. Representative results of haplotype-phasing. Table S6. Characteristics of the breakpoints. (XLSX 386 kb)

Genes (50): ANLN, ARL6IP1, AURKA, BRCA2, CBX3, CCNB2, CDC6, CDK1, CENPC, CENPO, CHEK1, CKAP5, DARS2, DDIAS, ERCC1, EXOSC8, FANCB, FANCL, G2E3, H2AC17, H2AX, H3C4, HMMR, KIF11, KIF23, KNL1, LIN9, MCM3, MDC1, MND1, MYBL2, NCAPG, NEK2, NUP205, PALB2, PIF1, POLD1, PPIH, PTTG1, RAD52, RHNO1, SASS6, SKP2, SP4, STIL, TDP2, TOP2A, UACA, VCP, ZRANB3
Column: 12920_2019_526_MOESM1_ESM.xlsx-Table_S1-Unnamed_1

Genes (49): ANP32E, ASF1B, AURKB, BRIP1, CCDC150, CDC20, CDC7, CDK2, CENPE, CENPW, CHEK2, CKS1B, DBF4B, DDX10, DLGAP5, ERCC4, EXOSC9, FANCC, FANCM, GAS2L3, H2AZ1, H4C3, HNRNPA0, KIF14, KIF24, KNSTRN, LMNB1, MCM4, MELK, MRE11, MZT1, NCAPG2, NET1, NUP35, PARP1, PLK1, POLD3, PRC1, RACGAP1, RAD54L, RIF1, SCLT1, SLC25A40, SPAG5, STK17B, TICRR, TP53, UBE2C, WEE1
Column: 12920_2019_526_MOESM1_ESM.xlsx-Table_S1-Unnamed_2

Genes (50): ARHGAP11A, ASPM, BIRC5, BUB1, CCDC18, CDC25A, CDCA2, CDKN2D, CENPF, CEP152, CIP2A, CKS2, DCAF16, DEK, DNMT1, ERCC6L, EZH2, FANCD2, FBXO5, GINS1, H2AC21, H2BC9, HASPIN, HNRNPA2B1, KIF15, KIF2C, KPNA2, LSM5, MCM5, METTL4, MSH2, NASP, NCAPH, NOP58, NUP85, PARPBP, PLK4, POLE, PRIM1, RAD18, RANGAP1, RNASEH2A, SGO1, SMC2, SPC25, SUZ12, TIMELESS, TPX2, UBE2S, WRAP53
Column: 12920_2019_526_MOESM1_ESM.xlsx-Table_S1-Unnamed_3

Genes (49): ARHGAP11B, ATAD2, BLM, BUB1B, CCDC34, CDC25B, CDCA3, CDKN3, CENPL, CEP295, CIT, CMSS1, DCK, DEPDC1, DNMT3B, ESCO2, FANCE, FEN1, GINS2, H2AC20, HAUS6, IFT80, KIF18A, KIF4A, KPNB1, MAD2L1, MCM6, MIS18A, MSH6, NBN, NDC1, NUCKS1, NUSAP1, PCNA, PIMREG, PNKP, POLQ, PRIM2, RAD21, RBBP8, RNF26, SGO2, SMC4, SPDL1, TACC3, TK1, TRAIP, UBE2T, XRCC1
Column: 12920_2019_526_MOESM1_ESM.xlsx-Table_S1-Unnamed_4

Genes (49): ARHGEF39, ATM, BORA, BUB3, CCNA2, CDC25C, CDCA5, CDT1, CENPM, CEP55, CKAP2, CSE1L, DCLRE1B, DEPDC1B, E2F1, ESPL1, FANCG, FOXM1, GPSM2, H2BC14, HAUS8, HJURP, INCENP, KIF20B, KIFC1, LIG3, MASTL, MCM7, MIS18BP1, MTF2, NCAPD2, NDC80, NUF2, OIP5, PCNT, POC5, POP7, PRR11, RAD50, RECQL4, RPA2, SACK1D, SHCBP1, SMCHD1, SPO11, TCERG1, TMPO, TROAP, UNG
Column: 12920_2019_526_MOESM1_ESM.xlsx-Table_S1-Unnamed_5

Genes (141): ABRACL, ADAT2, ADGRG6, AHI1, AIG1, AKAP11, ALDH8A1, ALG5, AMER2, ARFGEF3, ATP8A2, BCLAF1, CBY2, CCDC122, CCDC169, CCDC28A, CCNA1, CITED2, CLIC6, COG3, COG6, CPB2, CSNK1A1L, DCLK1, DGKH, DIP2A, DLX1, DLX2, DNAJC15, ECT2L, ELF1, ENOX1, EPSTI1, ERG, ERICH6B, ESD, EXOSC8, EYA4, FAM216B, FOXO1, FREM2, FUCA2, GJE1, GPALPP1, GTF2F2, HAT1, HBS1L, HEBP2, HECA, HIVEP2, HTR2A, IFNGR1, IFT43, IL20RA, IL22RA2, ITM2B, ITSN1, KBTBD6, KBTBD7, KCTD4, LACC1, LCP1, LHFPL6, LRCH1, LRRC63, LTV1, MAB21L1, MAP3K5, MAP7, MED4, METAP1D, MTFR2, MTMR6, MTRF1, MYB, NAA16, NBEA, NHLRC3, NHSL1, NMBR, NUDT15, NUFIP1, NUP58, OLIG3, PABPC3, PBOV1, PCBP3, PDE7B, PERP, PEX3, PEX7, PHACTR2, PLAGL1, POSTN, PROSER1, RB1, REPS1, RFXAP, RGCC, RNF6, RPS12, RSPH1, RUBCNL, SERP2, SERTM1, SF3B5, SGK1, SHISA2, SIAH3, SLC18B1, SLC25A12, SLC25A15, SLC25A30, SLC2A12, SLC35D3, SMAD9, SMIM2, SOHLH2, SPART, STOML3, STX11, SUCLA2, SUPT20H, TAAR1, TBPL1, TCF21, TNFAIP3, TNFSF11, TPT1, TRAPPC10, TRPC4, TSC22D1, TXLNB, UFM1, VNN1, VNN2, VTA1, VWA8, WBP4, ZC2HC1B, ZC3H13
Column: 12920_2019_526_MOESM1_ESM.xlsx-Table_S2-Unnamed_4

Paper: PMC6540402
